Paper: PMC12559774
Gene lists read by software from the paper's tables and supplementary files (Rummagene). Names were converted to human gene symbols, whatever the organism studied; row order is not kept.

Column: OBY-33-2181-s001.xlsx-Sheet1-Supplemental_Table_S2_List_of_tissue-specific_RNA_used_in_this_study
Genes (158): A1BG, ABCB11, ABCB4, ACOT12, ACSM5, ADH1A, ADH4, ADH6, AFM, AGXT, AHSG, AKR1C4, AKR1D1, ALB, AMBP, ANG, ANGPTL3, APCS, APOA2, APOA5, APOC1, APOC2, APOC3, APOC4, APOF, APOH, ARID3C, ASGR1, ASGR2, BAAT, BDH1, C5, C8A, C8B, C9, CCL16, CFB, CFHR1, CFHR2, CFHR3, CFHR4, CFHR5, CLEC1B, CP, CPB2, CPN1, CPN2, CYP1A2, CYP26A1, CYP2A6, CYP2A7, CYP2B6, CYP2C8, CYP2C9, CYP2E1, CYP3A43, CYP3A7, CYP7A1, CYP8B1, F12, F13B, F2, F7, F9, FCN2, FETUB, FGA, FGB, FGF21, FGG, FGL1, FMO3, GBP7, GC, GCKR, GDF2, GLS2, GYS2, HAMP, HAO1, HGFAC, HP, HPR, HPX, HRG, HSD17B13, HSD17B6, IL27, INHBC, INHBE, ITIH1, ITIH2, ITIH3, ITIH4, KLKB1, LEAP2, LECT2, LIPC, LPA, LRG1, MASP2, MAT1A, MBL2, NR1I3, OIT3, ORM1, ORM2, PGLYRP2, PLG, PLGLB1, PLGLB2, PON1, PON3, PRAMEF10, PRG4, PROC, PZP, RBP4, RDH16, RTP3, SAA4, SDS, SERPINA1, SERPINA10, SERPINA11, SERPINA6, SERPINA7, SERPINC1, SERPIND1, SERPINF2, SLC10A1, SLC13A5, SLC17A2, SLC22A1, SLC22A10, SLC22A25, SLC22A9, SLC25A47, SLC27A5, SLC2A2, SLC38A3, SLC38A4, SLCO1B1, SLCO1B3, SPP2, TAT, TDO2, TF, TFR2, TTC36, TTPA, TTR, UGT1A3, UGT1A4, UGT2B10, UGT2B4, UROC1, VTN

Column: OBY-33-2181-s001.xlsx-Sheet1-Unnamed_1
Genes (18): ACACB, ACVR1C, ADIPOQ, AQP7, CFD, CIDEA, CIDEC, FABP4, GYG2, KIF25, LEP, LGALS12, LIPE, PLIN1, PLIN4, PNPLA2, TIMP4, TRARG1

Column: OBY-33-2181-s001.xlsx-Sheet1-Unnamed_2
Genes (98): ACTA1, ACTN3, ADSS1, ALDOA, AMPD1, ANK1, ANKRD23, ART1, ASB10, ASB12, ASB16, ATP1B4, ATP2A1, CA3, CACNA1S, CACNG1, CALML6, CASQ1, CDH15, CHRNA10, CHRND, CHRNG, CKM, CLCN1, COQ8A, DUSP29, ENO3, FBP2, FEM1A, FGF6, FGF8, FHL3, IDI2, JPH1, JSRP1, KBTBD13, KCNA7, KCNJ12, KLHL33, KLHL34, KLHL40, KLHL41, LBX1, LRRC30, LSMEM1, MACROD1, MAPK12, MINAR2, MSS51, MTLN, MUSTN1, MYADML2, MYBPC1, MYBPC2, MYF6, MYH1, MYH2, MYH4, MYL1, MYL11, MYLK2, MYOD1, MYOG, MYOT, MYOZ1, MYOZ3, NEB, OBSCN, PHKG1, PPDPFL, PPM1N, PPP1R27, PRKAG3, PYGM, RAPSN, RGS9BP, RPL3L, RTN2, RYR1, SLN, SMTNL1, STAC3, STRIT1, SYPL2, TMEM38A, TMOD4, TNNC2, TNNI1, TNNI2, TNNT1, TNNT3, TPM2, TPM3, TRIM72, TTN, UCP3, VGLL2, YIPF7

Column: OBY-33-2181-s001.xlsx-Sheet1-Unnamed_3
Genes (22): A4GNT, ANXA10, ATP4A, ATP4B, BARX1, CAPN8, GAGE12G, GAST, GHRL, GKN1, GKN2, KCNE2, LIPF, MUC5AC, MUCL3, PGA3, PGA4, PGA5, PGC, RFLNA, SLC9A4, TFF1

Column: OBY-33-2181-s001.xlsx-Sheet1-Unnamed_4
Genes (5): CPO, FABP6, KCNJ13, NAALADL1, P2RY4

Column: OBY-33-2181-s001.xlsx-Sheet1-Unnamed_5
Genes (28): ACTC1, ANKRD1, BMP10, CASQ2, CCDC141, CHRNE, FABP3, LRRC10, MT1HL1, MYBPC3, MYBPHL, MYH6, MYL4, MYL7, MYOZ2, NPPA, NPPB, PLN, PPP1R1C, RD3L, RYR2, SBK2, SBK3, SCN5A, TECRL, TNNI3, TNNI3K, TNNT2

Column: OBY-33-2181-s001.xlsx-Sheet1-Unnamed_6
Genes (5): ADA, MLN, PDX1, S100G, TMPRSS15
